Paper: PMC2754944
Source: Rummagene, which extracts columns of genes from supplementary tables. Genes are given as human symbols even where the study used another organism, and not in the table's order.

Column: v1.xml-Table_2-Cytokine
Genes (9): IL10, IL13, IL17A, IL4, IL5, IL6, IL6R, TNFRSF1A, TNFRSF1B

Column: v1.xml-Table_2-Chemokine
Genes (13): CCL11, CCL13, CCL17, CCL2, CCL22, CCL26, CCL3, CCL4, CCL5, CXCL10, CXCL11, CXCL8, VEGFA

Column: v1.xml-Table_3-Unnamed_0
Genes (8): CCL22, CCL4, CXCL10, CXCL8, IL5, IL6, TNFRSF1A, TNFRSF1B
